Paper: PMC11838094
Source: Rummagene, which extracts columns of genes from supplementary tables. Genes are given as human symbols even where the study used another organism, and not in the table's order.

Column: main.nxml-Table_5-Parameters2
Genes (6): AATF, CFD, CPD, DMD, EED, LMNB1
